Source: Rummagene, which extracts columns of genes from supplementary tables. Genes are given as human symbols even where the study used another organism, and not in the table's order.

Genes (1110): FBL PLEKHM1 RPS6KA1 UBE2H SMG1 RPSA UGP2 ERLIN1 NEK2 CLSTN1 RGS6 TIMM8A PPP1R12A ZBTB2 SRF BAZ2B KIAA0753 TAF9 PIR PRC1 SEH1L HACD1 USP6NL CCNDBP1 EIF1 PRAME VIRMA TMEM14B MAST4 NUDT21 SLC30A9 NEMF MSMO1 RPAP3 TMPO QDPR CAMK1 PRDX2 ARHGEF1 QTRT2 HMOX1 MRPL21 TUBA4B SLC35B4 PPHLN1 TMEM205 PPP4R3A RPL15 EML2 CKS1B IDH1 SHB TEAD1 ATAD1 MGA FEM1C HPCAL1 PREP WIPI2 EGLN1 SKA2 DDX50 SLC18B1 TADA2B UBQLN1 ADGRG6 BRK1 TBP GRPEL2 COPA SLC16A1 GFPT1 HNRNPK NOP58 LMAN2L RNF216 DMXL2 DPM1 RBMS1 YTHDF2 CHD9 DDX3X SLC66A3 MDH1 NME1 ATG3 SRI FMR1 EREG AHSA1 RMI2 WDR35 RBBP6 TMEM50B MAK16 COL4A2 MRM1 HACL2 DDX18 DTD2 QPCTL RUNDC1 CPT1A HGF MNX1 PTPRD SLC9D1 LGMN CRKL PRKRA ARPC2 UPF3A ABHD12 SLC5A1 TARS1 ALKBH5 ATP8B2 UBE2C EIF5 RACGAP1 CMC1 RPS4Y1 MELTF ARMC1 ZNF367 PRDX3 COPS5 CRPPA SCD HSPE1 FZD6 AGPS CUTC ARPC5 CCN1 ARL2BP METTL16 EIF2AK1 SLC7A2 SETD6 NQO2 ACTR2 UTP3 ZNF740 PTPN4 RAB11FIP1 DUSP5 PSPH SETD3 EIF3L ADD3 NR5A2 RNPS1 HIBCH MR1 DRAM1 USP10 PNPT1 GULP1 NCKAP1 POMGNT1 GLTP TMSB4X NOP16 POLA2 TRIAP1 C9orf85 EED TASOR PTPN12 ZMYND11 SNX12 GLRX IDH2 C1D AHCYL1 NIPA1 SNRNP35 SAE1 BFAR LRRTM1 ULK2 NOM1 TM9SF2 LUC7L3 AGO2 NOL7 CYP24A1 PAPOLA OARD1 DNMT1 ZDHHC2 LRRC41 NAPEPLD PRKCSH SURF1 SLC6A3 KCNC1 SQLE WAC SEMA3C MITF ZNF768 ANLN HMGA1 MRPL32 CLDN1 AIMP1 POP7 RUNX1 SLC17A4 INTS8 DCAF4 MRPL39 TMEM254 EBPL MRTFB DERL1 LIMS1 CCNH RAC1 MLLT11 ERC2 TMEM156 NAE1 PRKCE PRKAR1A DNAJB6 PGK1 USP33 LCMT2 WHR1 SENP2 SPAST UBE2E1 THSD1 CCM2 FAABTP EMC3 CNBP CNOT8 COP1 NTS B4GALT4 EIF4G2 TMEM164 PHLDA1 TTK ZMAT3 TARS2 MAN1B1 TTPAL ZCCHC8 MIGA1 NUFIP2 ACTN1 ATG2A LANCL1 MALSU1 TIPRL MTFR1 TMEM38B CCDC82 FBXL12 DNPH1 MED13 HYCC1 MSH2 MATR3 CASP7 LRRC49 DDX17 MAPKAPK2 AKAP1 MAP4K5 FNDC3A LMAN1 FANCI CSDE1 METAP2 SLC2A3 SPINK14 SCO1 NXPH2 G3BP1 CHMP5 NDUFB9 PALS1 PMAIP1 CHST12 SLC2A8 EMC9 PRKAG2 FAM120B RAB5A RPRD1A GLUL DSCC1 CCDC144A PDE4B METTL17 MORF4L1 FECH UNC13B BORA AKR1C2 PAIP1 KLHL7 PMPCB KLF5 GPD2 TPRA1 CCNA2 DNAJC2 PHOSPHO2 USP22 SRP14 SYPL1 DCBLD1 YTHDF3 PDXDC1 BRD8 TACC2 TULP4 THAP4 MEF2D TIMELESS MCOLN1 CRB1 WDR36 DUSP11 RPL37 CD46 SOS2 ATAD2 THSD7A PRPS2 FAIM RPS4Y2 MAP2K3 DAPK3 MORC4 SULT2B1 PSMC3IP MEMO1 CCR6 SLC4A1AP HSD11B2 XPO7 KIF20A PTP4A2 CCDC97 KLC1 TMEM128 CAMKK1 ELF3 COX7C NRCAM F2RL1 MBP SCP2 CTR9 ODC1 ZNF622 G6PC3 TRIT1 TOMM70 COMMD5 DNAJB14 EIF2S3 POLR3A NR3C1 MLST8 KIF15 CXCL1 SMARCA2 UBAC2 SOAT1 CCN2 MTMR1 MYG1 CD109 OXR1 AGPAT3 PRKAR2A PRDX4 ITGA6 TMEM126B YTHDC1 GFM1 PACSIN2 FBXL3 ATP5F1D AFF4 CCDC50 IKBKG ERLIN2 SORL1 UQCC5 JTB CHMP4A PRICKLE4 GAB1 HM13 ETNK1 SYNJ2 AAK1 GNA13 ACAA1 ATP8B1 LRRC8E WDR89 ARF6 RTN4RL1 DLAT TM4SF1 NPC2 NADK PARL RAB10 PRKACB SETD5 PPIP5K2 RPA1 PURA AAR2 MRPS33 TMEM168 TAGLN CUEDC2 TIPIN SRPX2 PJA1 CREG1 HPRT1 GLS PRRG1 ASPH LYAR FBXO30 SARAF PIK3R3 NUTF2 KRTAP21-3 UCHL3 SEC62 STC2 THAP1 EIF3J BAG2 SLC25A1 ITGAV POMP QNG1 RPS3A CYGB ACSF2 HNRNPF PHGDH GPN1 NAP1L4 ADO MVP PXN CPEB1 TBC1D8 PPP3CC TRMT1 UBA5 ILF3 FERMT2 SNRPF MINPP1 STAMBPL1 SSB ALDH3B1 DYNLT3 RIPK1 HMGXB4 PGAM5 TFPI RYBP EFCAB11 HCCS ALYREF SCARB1 PI4KB MT3 CIC SRRM1 CAPZA1 PCYOX1 U2AF1 CPNE3 ZDHHC9 DEAF1 CDK2 KRAS TBC1D2B CMSS1 CYB5A SERPINE1 HBP1 PIP4K2B EFR3A RAB23 PKLR PPP1CC GSTCD PAPSS1 HS1BP3 ANP32B DCBLD2 MTA2 FAM89B DCTN2 CSTF3 RCAN3 RNF141 ICE2 MAP1LC3B2 PPP2R5E CENPU SNRPA1 HEXB RPS7 PPP4R2 SYNGR3 GET1 OAS3 ATL2 EZH2 PCBP2 SGO1 SDCBP BAX TSPAN5 GART LAMP2 CCNG2 TEX36 GFM2 S100A1 TMEM179B TASP1 NUP210 HADHB AGPAT5 UBAP2L OR2T1 SMC3 TMEM14C DNAL1 MCM3 CBX3 MTNAP1 MTR WDFY1 ZDHHC6 ESAM ZNF429 CLPX AKAP12 NET1 UBA2 SNAP29 SFN TBL3 SYNRG PARPBP MRFAP1L1 FASTKD1 GABPB1 DHX33 MSL1 CDC42EP3 CEP350 NGRN BNIP2 PALLD TXNDC17 NAA50 PTMS PLS1 PSMB9 NUS1 EXOSC2 KCTD5 PPIH GKN2 MAPKAPK3 SLMAP VWCE PPM1B WDR73 GPAM NDUFB5 DOK1 GLRX3 NUP153 H3-3B TAF11 RIF1 USP5 DIABLO PNCK ZNF341 PPIL4 TMEM14A PLK2 VEZT FKBP1A FGF17 MFAP3 MRO LILRA6 METTL21A ENAH ADAM10 CDK6 BRMS1L TRIP12 PNN ATP5PO SANBR TRIB3 GNPAT DCP2 SACM1L TTC3 SLFN12L HECTD2 H1-10 TACC3 SRP19 ZNF536 CBX1 PSMC2 ADAM9 COPS3 ACBD5 CRLS1 PRMT1 DENND5B PPIG KIF5B FBXO28 NACC1 LRRFIP2 SOCS4 CCAR1 INPP5A PAFAH2 GTF3C3 BMP2K PERP UNC50 PIK3C2A MARCHF7 ZYG11B PRKCA SH3GLB1 CD99L2 ZFP36L1 RHNO1 PVR SIRAL1 ADSL ALCAM TBL1XR1 TNRC6B EIF4H STK4 RCC2 FAM177A1 HERPUD2 TAF4B THAP5 PABPC1 TM9SF3 USP8 CCDC6 OR56A4 CAP2 CNOT6 CNOT6L CD24 SMC5 VHL CD276 ANAPC7 SUMO1 STOML1 WDR45 COA1 PLPBP TOP3B MAP1LC3B NTN1 PAK2 PPCS DIO2 TOR1AIP1 CCT2 UBL5 FAM117A COG8 SLC35C1 USP7 SLC27A2 TMEM51 KHDC1 F2R SNRPB SDHAF3 PNPLA6 TP53TG3C MMADHC LARP4 SCNM1 NEDD9 CCDC85B NAP1L1 UNCX MCM5 HLX GOLPH3 TARBP2 SLC25A32 PSME2 GK5 CA8 PBX2 GRINA PFKL SMYD3 MED31 RAB40B FUS TENT2 MCM4 SLC16A3 ZC2HC1A NFAT5 MRPS18C RPUSD4 HNRNPU ETS1 SUMO3 GBE1 RPS20 DDX3Y MEN1 TRIM27 HINT1 CETN3 VAMP3 HSPA13 DYNC1LI2 HPF1 ROCK1 AP1G1 SEL1L ATP6AP2 CPPED1 CCDC90B IRS2 MARCKSL1 RAB13 ACLY GSN C6orf89 WDR11 NSUN2 IL18 GON7 USP31 EXOSC10 FGF2 LRRC14 ZNF500 CREB3L2 BZW1 ZNF45 ZNF146 TMSB15A EAF1 RNF20 CERT1 DDX23 NPEPPS TTC19 FBXO8 RBM39 HNRNPA3 USP47 GRM4 NAMPT H3C12 CCT4 DNAAF5 TRIM33 STOML2 FAM199X SYNJ2BP POT1 IDH3A FANCD2 ZMPSTE24 XPOT ECT2 BET1 PFDN4 VDAC2 CDK5RAP3 SPNS1 WWTR1 TRPV4 DCK UBE2J2 DUSP23 PLEC BCLAF1 MRPL30 ACAD9 MED22 PURB SLC22A10 LMNB1 AGGF1 HMGN1 RSPO3 UBE3B TOP2B DCUN1D2 MED1 DDX6 MRFAP1 MED7 CSNK2A1 DYNLL1 ZC3H15 RINT1 IDI1 SRPX MKRN1 COMMD6 PRKD2 HPGD PLA2G1B SPTLC1 GCLM PFN2 KIAA2013 RESF1 LSM2 MCTS1 ZNF746 KCTD18 CAMK2N1 TBCC CTCF EIF3M DNAJB11 VPS26A ZNF302 DR1 RPL14 AMMECR1 VMA21 NUP43 SVIL SUMO4 KCTD8 RARB AP4S1 DCP1A PPP3CA PPA1 MTARC2 DHRS11 SLC25A36 ASCC1 GPR39 ZFP37 SRPRB LRP11 LAPTM4B DDX31 RBM19 GALNT11 TSKU HAUS1 JKAMP CYP1A2 EEF1AKMT3 CAVIN1 BCL2A1 PI4K2B ACO2 KPNA2 IMPA2 RNF40 EEF1A1 MEF2A H2AZ2 RBM15 HLTF GIN1 SYT2 TRIM24 XPNPEP3 TYMS COX14 CNN3 MLPH GNB5 LSM5 C1GALT1C1 DLG1 SIGLEC9 TRAP1 CNST GABRB3 RNF183 ITGB1 RHEB MAPK1IP1L TRAM1 METAP1 PTPN11 PDCD5 MORF4L2 FBXO45 PCMT1 NFASC ZNF3 ARHGAP26 ABCD3 MBD2 NOLC1 PARD6G FAM3C ZFTRAF1 NIPSNAP3A HP1BP3 FBLN1 ARV1 USP38 LYRM4 RETSAT CDYL CASP2 ZKSCAN1 C16orf95 REEP2 PRELID3B ETV1 VHLL SEC23A MASTL TMEM33 MAD2L1 NRF1 LGR4 WDR45B TMX3 UFM1 C11orf58 KMT5A MAT2A MAP3K7 CPEB2 OR4C46 ZBTB5 PPP1CB CLIP4 ANXA2 MICU2 SLC35E4 LYPD6 CCNC FASTKD5 STK10 IGF2R MYH9 DDX49 TMEM267 DDX60L SEC23B TBX18 COL18A1 PTGR1 ARID4B PPP1R18 EIF4A2 PHF6 ROGDI SPCS2 EPAS1 SNRNP27 FTH1 FBXO10 ACTL6A CLDN12 MTX2 SLC6A6 IFNGR1 SMNDC1 EIF2S1 FTSJ1 NCAPH PDCD10 F11R PI4KA RELCH SLC12A2 RNF4 PRLR ELAVL1 MTIF3 RTN3 TMTC3 DDX39A ANTXR1 HDDC2 SOS1 CCNI GABRA5 ZNF664 NUDT18 CEP120 CXCL5 MED10 NDUFAF8 SERPINB6 CUX1 BBS10 MYLK RPS6KA3 PRPF40A NT5C3A PPP2CB RNF125 DPP3 ARHGDIB PSMD14 SNTA1 ARL13B SETD7 OPTN HIF1A TMEM268 WNK1 MRPS27 ACVR1 GALNT12 HSCB FABP5 SLC22A31 TSC22D1 KRT32 CHML NFATC2IP NBN RTN4 RCN1 AP1S3 ATG4C GMPPA TM2D3 BUB3 SGO2 HSPG2 TSPAN3 SLC30A6 WDR75 AGAP3 TCF12 EPB41 CHD1 THOC1 GPR161 SRGN PDLIM7 SEPHS1 LPXN EPB41L2 SFT2D1 BIRC3 C5orf34 AKIRIN1 RALGPS2 PRP4K MYOF OSER1 CSDC2 MOGS STAG2 POP1 BCL10 WDR82 HMG20A MARVELD1 ISCU MED28 MLLT6 PI4K2A STX5 MAGI3
Column: mmc1.xls-Differential_Data-Annotation

Genes (984): DNAJB11 HPRT1 RAB40B RBMS1 CIC FBXL3 ARF6 FABP5 CRB1 AMMECR1 CHMP5 FBXO45 TBP DERL1 MAP4K5 RPL37 SNX12 DCUN1D2 ADSL PHGDH EREG USP6NL TBCEL NAA50 NFASC FAM3C SUMO1 GNPAT RPS6KA1 PLPBP MAP2K3 FBL BET1 LARP4 RETSAT ANLN PRC1 BROX ZNF746 SERF2 SCO1 ZNF146 MIGA1 TMTC3 ATAD1 STX5 PPP2CB KLC1 SRPX CKS1B PRKAG2 TMEM128 U2AF1 CREG1 HNRNPU SLC35E4 OSER1 USP33 SEC23B YTHDC1 DDX49 SCARB1 METAP1 SLC27A2 NET1 MVP RTN4 FNDC3A TMEM254 PRKCE MYH9 SMG1 TMEM14C BRD8 CSNK2A1 SHB GOLGA6A CLPX NME1 POP1 HSD17B7 BCLAF1 PRAME LYRM4 PPP1CC THAP4 VEZT DDX50 BORA PAIP1 TMEM168 TRAM1 PRLR DCBLD2 SRI ZC3H11A SPINK14 RGS6 AGPS WDR89 WDR11 HEXB MYG1 RNF141 ZNF536 OXR1 EXOSC2 SYNJ2 CTCF PAPSS1 NDUFB5 FGF2 XPO7 SLC30A6 RNF4 PJA1 WDFY1 PTPN4 NDUFAF8 SMNDC1 LAPTM4B MAP3K7 MINPP1 HACD2 RAB10 FBLN1 SH3GLB1 MMADHC TARBP2 RCC2 HLTF KRT32 HECTD2 CDK6 UNC50 CHST12 SNAP29 PREP TSPAN3 GOLPH3 PPM1B DPM1 KRAS PPP1R12A CD109 MGA METAP2 SLFN12L THAP5 GLRX3 SLMAP NAMPT TARS1 TRIP12 CCR6 STOML1 ESAM SLC2A8 OARD1 FAM120B CAMK2N1 GFM1 RAB5A PERP NUP43 TMEM164 RAB13 ZNF664 TASOR SRPRB TMEM268 HADHB TARS2 GNB5 TMEM126B CBX1 TYMS PTPN11 CSDE1 H3C12 GALNT11 LGMN MAN1B1 ARHGDIB PNPT1 SDHAF3 PPP3CA ARV1 MICU2 CNN3 TENT2 UBE3B KRTAP21-3 FAM177A1 MRFAP1L1 ARHGAP26 DNAJB6 MRPS18C ECT2 UBE2C EMC9 SLC66A3 MRO LRRC8E SOS2 SACM1L NAP1L4 ZFAND6 MARCKSL1 TSC22D1 B4GALT4 CRKL TSPAN5 COL18A1 RNF216 RINT1 GAB1 FGF17 IFNGR1 KLF5 TBC1D8 SLC5A1 MED13 NUS1 AIMP1 RTP5 S100A1 ZMAT3 MAK16 GLUL CNOT8 TMEM14B RCAN3 CHML TACC2 SLC2A3 PAK2 UNC13B NBN METTL17 KCTD8 COX7C ZDHHC9 TASP1 COMMD6 NXPH2 WDR35 UFM1 CCDC97 NSUN2 LIMS1 MSL1 BRMS1L ADAM9 PRKACB UBE2J2 IRS2 HMGA1 COPS5 MATR3 AP1S3 ROCK1 UBL5 ZNF429 PPA1 SLAMF1 DOK1 SLC6A6 SNRNP35 WAC AP4S1 CUTC DPP3 SLC16A3 PRMT1 MNX1 NPC2 OAS3 MRPL39 ARHGEF1 MBP ELAVL1 MRTFB H3-3A ZNF768 CXCL1 SFT2D1 LUC7L3 TMED10 LLPH EEF1AKMT3 PCMT1 DNAJC2 GRPEL2 FAIM ATAD2 COP1 TOP3B CCT6A ROGDI GFPT1 SLC22A10 STT3B DNMT1 MASTL FASTKD5 PHF6 PVR NOP58 MORC4 TFPI AKAP1 LRP11 ETNK1 ATP8B2 EIF3L SRPX2 PRKCSH RSPO3 EPB41 KCTD18 MKRN1 SRP14 SYNGR3 CCAR1 DSTN CNBP ANP32B USP22 TRIT1 HBP1 PPP3CC LSM5 FERMT2 MEN1 HPCAL1 SUMO3 METTL16 CCDC90B GON7 UBAC2 F2R UBE2E1 ACAA1 COX16 TIMELESS HGF SQLE KHDC1 DDX3Y SVIL NT5C3A SLC17A4 INTS8 ASCC1 PDE4B CYP24A1 TM2D3 ACAD9 REEP2 PRELID3B TMPO CRLS1 PPIG BAX PURA WNK1 RACGAP1 POMGNT1 TMEM179B ZNF302 PPHLN1 FUS EXOSC10 SPCS2 WDR36 F2RL1 PARPBP SNTA1 CCNA2 TADA2B PCYOX1 GFM2 IMPA2 BFAR IDH2 C5orf34 CAPZA1 ARPC2 HLX RYBP BAG2 HPF1 BUB3 MTARC2 HSCB RPRD1A MCM3 AKAP12 CCT2 F11R AHSA1 UGP2 HNRNPF ITGB6 WDR45B BAZ2B WDR75 DCAF4 SMARCA2 CCDC6 WIPI2 FECH DRAM1 GULP1 AGGF1 MARS1 CCNI EIF3M RBM15 SENP2 AGO2 TRIM24 PDXDC1 DDX17 HACL2 CDK5RAP3 GPD2 DYNLL1 KLHL7 MRPS27 CAMKK1 AHCYL1 HM13 NOP16 MORF4L1 SIGLEC9 PDCD5 PRKRA MRFAP1 CD46 MCOLN1 TRIAP1 ANXA2 GMPPA C1D TULP4 RCN1 SNRNP27 SLC30A9 RNPS1 PARL LRRC41 QPCTL CCN1 FBXO30 PYURF ZNF367 EIF3J PPP4R3A COMMD5 SETD7 SOCS4 MED31 PFN2 SEC23A GLRX LYAR COX14 HSPE1 PDCD10 RPL19 G3BP1 ANAPC7 CPNE3 MOGS SYT2 RUNDC1 ALKBH5 ACTL6A ARL2BP MRPL21 ISCU SLC4A1AP SUMO4 SNRPF PRDX2 NR5A2 DAPK3 TIPIN NAE1 POMP PFDN4 CUEDC2 GKN2 PCBP2 HMOX1 RHEB TOP2B FASTKD1 RARB DNPH1 RPS7 ADD3 RTN4RL1 KIF20A LMAN2L MCTS1 H3-3B TMEM38B ACVR1 ZC3H15 VHL PTGR3 VMA21 SEC62 NR3C1 SETD6 UBA5 FANCI CEP350 TRMT1 CHMP4A SRP19 PPIL4 EZH2 PRP4K TRIM33 BBS10 IDH1 GLS ARL13B SFN ANTXR1 IGF2R COL4A2 LYPD6 EPB41L2 PAPOLA SLC25A36 DUSP5 FAM89B SETD5 DCTN2 USP47 SNRPA1 GET1 SULT2B1 RPL21 METTL21A ABCD3 SANBR DYNC1LI2 LRRTM1 ERC2 RPL15 EML2 FBXO28 RAB21 ATP6AP2 NOL7 VIRMA DMXL2 PI4KB ZSWIM9 QDPR VHLL HMG20A PSMC3IP GABPB1 EED ODC1 MAP1LC3B PTMS MSMO1 NADK MSH2 MTA2 GPR39 AGAP3 TAGLN LRRC14 RNF20 GPN1 HDDC2 CYGB TAF11 MEF2A TTC4 COA1 THSD1 CCT4 SCP2 CPPED1 PSMC2 DYNLT3 CENPU BRK1 NACC1 CLDN1 PMPCB PLS1 SMIM30 CTR9 HMGXB4 RPS6KA3 LMAN1 NIPSNAP3A STAMBPL1 QTRT2 DDX23 FAM117A DTD2 EIF4G2 MEF2D SCD TCF12 TAF4B CSTF3 SERPINB6 STAG2 PABPC1 TRPV4 NEMF SLC35C1 EGLN1 FBXL12 PI4K2A CSNK1A1 TBC1D2B PSMD4 AKIRIN1 DR1 PELO PRKCA SERPINE1 SLC18B1 MORF4L2 TTPAL CCM2 RELCH SKA2 MED1 OR56A4 MDH1 GSTCD EBPL CYB5A ZBTB5 GBE1 PRKAR1A BCL10 NCKAP1 ZNF3 SORL1 EFR3A SMC3 TEAD1 SLC2A5 RC3H2 EIF2S3 GABRA5 SARAF ABHD12 CCN2 ALYREF HSPA13 ZYG11B PHLDA1 ZNF45 USP10 VWCE PMAIP1 CPEB2 EFCAB11 RNF183 PAFAH2 MYLK SOS1 HNRNPK WDR73 MAGI3 FBXO10 RBBP6 FAHD2B MAST4 CLDN12 ARPC5 TRAP1 FAABTP HERPUD2 FBXO42 ITGB1 KCTD5 GABRB3 TMEM156 SETD3 SMC5 FTH1 SIRAL1 TMEM205 PRPS2 CNOT6L PARD6G NFATC2IP C1GALT1C1 BMP2K RPS3A SGO2 UBQLN1 FEM1C TACC3 PPP1CB NPEPPS ETS1 PLA2G1B ACO2 PACSIN2 TOMM70 GSN VPS26A PXN ACTR2 PSMD14 CAP2 ITGAV SOAT1 PPCS UCHL3 CMC1 MLLT11 DIO2 MTFR1 MTIF3 BZW1 FZD6 TSKU COPS3 FKBP1A MED10 PRKX TMEM267 RPS4Y1 EPAS1 HPGD PALLD TPRA1 CYP1A2 MCM4 WDR55 OR2T1 NCAPH CCDC144A GRM4 NEK2 RAC1 RPAP3 GALNT12 DDX31 PTPRD PIK3C2A MRPS33 TRIB3 LRRFIP2 XPNPEP3 PALS1 PHOSPHO2 RTN3 RAB11FIP1 ERLIN1 RUNX1 ACSF2 NUTF2 SHLD2 CHD9 ALCAM PLK2 RESF1 MAD2L1 INPP5A PRKAR2A DCP2 DUSP11 OR4C46 MLST8 CDYL MARCHF7 CCNC RPUSD4 TBX18 MELTF ATG2A KMT5A MLPH MYOF MFAP3 NUDT21 TTC19 MRPL32 HP1BP3 SRF SLC6A3 HINT1 STC2 EIF2AK1 SDCBP PRKD2 H2AZ2 EIF1 MED7 NRF1 TMEM14A RAB23 RBM39 DEAF1 SPNS1 HSD11B2 THAP1 MAPK1IP1L LAMP2 NIPA1 ADAM10 H1-10 PTGR1 ASPH DCBLD1 TTK MT3 VDAC2 RMI2 UPF3A RHNO1 IDI1 TM4SF1 CDK2 TBL3 ADGRG6 ITGA6 SLC9D1 IL18 CREB3L2 ZC2HC1A MITF DDX60L PI4K2B ARMC1 GLTP ZNF341 PSPH STOML2 DDX39A CPEB1 ZNF622 SYPL1 PIR THOC1 EAF1 UTP3 DNAAF5 DENND5B DSCC1 ARID4B RNF40 EIF5 LCMT2 CLSTN1 RPL14 PRDX4 EEF1A1 ZCCHC8 TBCC WWTR1 ZFP36L1 QNG1 SEH1L RAN MARVELD1 SAE1 BCL2A1 POP7 SEMA3C CCDC50 RBM12B UBA2 NDUFB9 KIF15 C6orf89 EIF4A2 DUSP23 ATP5F1D TTC3 SMYD3 MAP3K21 HIBCH MTX2 WDR82 CPT1A PRDX3 PTPN12 HMGN1 AAR2 PNPLA6 AP1G1 CCDC85B AGPAT5 SRRM1 CETN3 ULK2 ZDHHC6 CCDC82 C11orf58 ATP5PO TEX36 MED28 CCNH AFF4 TM9SF2 CD276 DDX3X CCNG2 SSB PTP4A2 ADO AGPAT3 MTNAP1 USP7 DDX18 PSME2 SLC25A32 NRCAM DNAJB14 HYCC1 POLA2 CASP7 SGO1 LANCL1 NUP210 DLG1 ZFTRAF1 NTS BIRC3 EIF2S1 PPIH LRRC49 UQCC5 ATG3 ATP8B1 YTHDF2 C9orf85 MAPKAPK3 ILF3 SEPHS1 TMEM51 RALGPS2 NOLC1 NQO2 SLC12A2 KIAA0753 PFKL PLA2R1 MCM5 NUP153 LGR4 SLC7A2 CBX3 SPAST ZNF500 SRGN NFAT5 TXNDC17 HCCS ELF3 ZMPSTE24 HIF1A HAUS1 HS1BP3 G6PC3 PDLIM7 GNA13 JTB CEP120 ATL2 STK4 CCNDBP1
Column: mmc1.xls-Differential_Data-Unnamed_16

Genes (786): MAGI3 TOMM70 NSUN2 WNK1 SRPRB MAD2L1 PRDX2 FUS GAB1 CPNE3 STAMBPL1 RYBP FERMT2 HM13 NOP16 SDCBP VMA21 ANLN EBPL ITGB1 ADO EFR3A EIF3L TBCC FBXO45 NEK2 TSPAN5 CHD9 FTSJ1 SLC7A2 SRPX RNF125 MED10 NBN HPF1 SNAP29 PPP3CA NOM1 EGLN1 HPRT1 ZNF302 SMNDC1 HNRNPK FANCI ODC1 BIRC3 FBXO30 RAB10 QTRT2 PNCK FAIM NXPH2 MORF4L2 EIF2S3 CIC TENT2 RNF20 MRPS27 PPIL4 SUMO4 CCT2 USP6NL CETN3 ANAPC7 QDPR YTHDF3 XPOT DDX6 PIR ZNF622 S100A1 MALSU1 ISCU SMARCA2 USP22 SIGLEC9 CCDC6 RPSA BRK1 TIPIN ZNF367 NFAT5 FBL KLC1 SACM1L AKR1C2 NRCAM KHDC1 TTC19 MGA RPL37 IDH1 QNG1 MAP1LC3B ZC3H15 UBE2H ACVR1 COPS3 WDR82 SMG1 LYAR CCDC144A CCT4 WHR1 DNAJC2 MTX2 MYOF F2R EIF3M RUNDC1 RAC1 DCBLD2 NUP153 GRPEL2 CSDC2 STAG2 PTP4A2 PSMC3IP AKAP1 NIPA1 GNPAT MAPKAPK2 CDC42EP3 TMEM126B LANCL1 KRAS DHX33 CRKL LIMS1 HSPE1 CCN2 CYP1A2 EIF1 SSB LILRA6 TYMS HPCAL1 CUTC PPIG CD24 AP1S3 DNAJB11 OAS3 PHOSPHO2 PRKRA RAB23 TIMELESS NAP1L1 LRRFIP2 IDI1 HP1BP3 MRPS33 CDYL DDX60L CBX3 EXOSC2 RBMS1 PALS1 FBXO10 BRD8 RTN3 TRAM1 FBXO28 FASTKD5 ABCD3 MRPL32 EIF5 NOL7 AAK1 BRMS1L PHLDA1 TEX36 SLC4A1AP ATP8B2 SYPL1 PMPCB UBA2 NR5A2 DNMT1 IRS2 MED7 BMP2K PRP4K ATG4C U2AF1 MED1 MTIF3 HIF1A ADSL RPL14 UBL5 PJA1 NUDT21 SLC5A1 ACTL6A CNBP F11R POT1 EIF3J NPC2 ALCAM RPAP3 SLC25A32 ITGAV RELCH CA8 MAP3K7 HSPA13 DMXL2 UTP3 SLC22A10 SMYD3 CEP350 CDK5RAP3 RPL15 CPT1A SFT2D1 GPR161 BORA NACC1 COX14 PTPN12 PALLD SMC5 PRAME TRIAP1 IL18 CMC1 PRPF40A DSCC1 GULP1 PERP PRELID3B HIBCH B4GALT4 TMEM254 LSM5 PNN PTPN11 NGRN SRI PPCS TAF4B EPAS1 LAMP2 TMEM164 TOP2B PPP3CC RAB40B MAP1LC3B2 PCMT1 CCNA2 DIABLO DEAF1 EFCAB11 ARPC5 ATAD2 HSD11B2 RPS4Y2 MRTFB PAPOLA MTFR1 ATP5PO RNF216 LYPD6 TMPO ZNF768 GPR39 MRO ARID4B CCR6 C1D CDK6 SYT2 ATP6AP2 WDR73 HACD1 CSTF3 DDX3X WDR35 SNRPB CRB1 RTN4RL1 ETNK1 FABP5 CKS1B CYP24A1 DERL1 PTPN4 CCDC50 NAPEPLD PPA1 NAA50 LRRC49 THOC1 KCTD8 PRDX3 GK5 GNA13 RHNO1 RBM39 CD276 COPA GCLM KRT32 PI4K2B MRFAP1L1 TRPV4 LRRTM1 GKN2 OR56A4 GFM1 DNAJB14 JTB SLFN12L SEC23B DUSP5 HBP1 TCF12 GIN1 ATP8B1 HNRNPU ZNF146 RPRD1A SGO2 TMEM128 SLC6A6 TMEM14A ACAA1 FZD6 PRKCA SOS1 ASCC1 MTNAP1 PMAIP1 PTGR1 SETD5 RPS4Y1 PHF6 CCAR1 GABPB1 SYNRG DDX18 STC2 MR1 SUMO3 USP47 MNX1 HSPG2 HINT1 RTN4 MSL1 TBL1XR1 WAC TMEM51 GNB5 CTR9 CRPPA PDXDC1 HSCB SLC30A9 GLRX ENAH TTPAL NDUFB5 TMX3 IDH2 MBD2 CHMP5 PSPH MEF2D SNRNP35 CCNI CCNC SMC3 TM9SF2 CLIP4 MEMO1 STK4 PAIP1 TMEM156 PLPBP ANP32B MELTF AFF4 RGS6 BCLAF1 PPM1B CD109 PSMC2 AGAP3 PARPBP UBQLN1 CENPU HADHB EIF4A2 MRPL39 MCTS1 SLC6A3 TBP PNPT1 CCDC82 LGR4 DDX39A MED13 ADD3 ATG2A ADAM9 BET1 ARL13B HEXB HPGD HMGXB4 ZBTB5 GSTCD COX7C CERT1 FECH CNN3 IGF2R EAF1 PSME2 PLEKHM1 SOS2 HECTD2 RSPO3 UBE2C MTARC2 THAP4 PPP2CB UPF3A TFPI GFPT1 PCBP2 TTK SRP19 OPTN CREG1 USP33 NIPSNAP3A ARHGDIB ZNF429 NOP58 CYB5A YTHDF2 CLDN1 SPAST FAABTP LYRM4 TXNDC17 SLC12A2 TIMM8A CTCF EMC3 RACGAP1 BBS10 SPINK14 SARAF PRDX4 TBC1D2B LMAN2L SERPINE1 PLA2G1B NT5C3A SUMO1 EIF2S1 TMEM14C AHCYL1 SLC9D1 TRIT1 PRKAR1A NUP210 CPEB2 SYNJ2 KIAA0753 UNC50 EPB41 RHEB DCAF4 SH3GLB1 DCTN2 METTL21A OARD1 SLC22A31 OXR1 COMMD6 JKAMP GET1 ULK2 ADGRG6 DPM1 SNRNP27 EIF4G2 TRIP12 SLC25A36 LRP11 C9orf85 LGMN SEMA3C UQCC5 HDDC2 PRC1 MIGA1 ITGA6 NFATC2IP THSD7A RETSAT MAPK1IP1L RPS3A NOLC1 PIK3C2A MINPP1 VWCE RCN1 SEC62 ARPC2 KMT5A AGPS PRPS2 OR2T1 ANXA2 AKIRIN1 TMTC3 DYNLT3 PKLR DDX50 TEAD1 PPHLN1 ICE2 AGPAT5 GPD2 MYG1 PRKAG2 NET1 TMEM267 YTHDC1 AKAP12 THAP5 C1GALT1C1 GRM4 SRGN UBE2E1 MDH1 ZC2HC1A PRRG1 MMADHC SVIL PRKCE RARB PARL MLPH ELF3 HNRNPA3 METAP1 MTMR1 SLC27A2 CNOT6L MAST4 RBM15 EEF1A1 FTH1 UNCX PRLR PAK2 TACC2 OSER1 MYLK WDR89 DENND5B MATR3 SYNJ2BP CCM2 HMGN1 RNF183 FGF17 TAF9 NAMPT RALGPS2 ECT2 ZNF664 TARS1 ACTR2 GLRX3 TM9SF3 WWTR1 LMAN1 KPNA2 MRM1 CHML RPUSD4 WDR11 METTL17 NDUFAF8 POP7 ARL2BP PGK1 TIPRL SIRAL1 ZMYND11 WIPI2 SYNGR3 WDR75 SEL1L CUX1 ZNF45 FMR1 BCL2A1 ARMC1 ZNF500 TASOR NR3C1 QPCTL BAZ2B CCNH GART SNRPF SPTLC1 HYCC1 PPP1CC TM2D3 ALYREF PRMT1 UCHL3 SDHAF3 RNF141 RAB5A KLHL7 WDR36 GPN1 RMI2 CCN1 DCP2 NEMF CBX1 SCD FAM3C POP1 SORL1 TASP1 HNRNPF ASPH VDAC2 PPP4R3A C11orf58 CXCL5 PFN2 MAP4K5 PSMD14 MAK16 METAP2 CEP120 PDCD10 ATAD1 SPCS2 DDX17 UBA5 COA1 CNOT8 IKBKG IFNGR1 NEDD9 SEH1L LARP4 PGAM5 GABRB3 MRPS18C SKA2 TMSB4X WDFY1 TBX18 TRIM33 FAM177A1 MBP PLS1 PPIH ERLIN2 THAP1 VPS26A AGO2 PFDN4 KRTAP21-3 COPS5 TSPAN3 BNIP2 MICU2 BAG2 NME1 SETD7 DYNLL1 NPEPPS TAF11 EML2 POMP MRFAP1 SETD6 MITF SCO1 ZDHHC6 GLS AGGF1 TNRC6B BUB3 H2AZ2 ZFP36L1 SRPX2 NUFIP2 VHLL ATL2 MYH9 NAE1 PIP4K2B OR4C46 CD46 BCL10 ARHGAP26 LAPTM4B TP53TG3C DLAT AMMECR1 IMPA2 ATG3 EED UGP2 ARV1 MORC4 ARF6 ZNF536 AP4S1 F2RL1 EREG FGF2 SLC66A3 MORF4L1 RESF1 SOCS4 ILF3 AHSA1 EPB41L2 TULP4 CMSS1 MLLT6 TMEM50B HCCS SLC17A4 CAP2 TUBA4B DYNC1LI2 CAMK2N1 FBXO8 CHD1 MCOLN1 MED31 CRLS1 ZYG11B RUNX1 KIF15 FNDC3A CCDC90B DR1 MRPL21 CLPX PDCD5 CAPZA1 NUTF2 MARVELD1 FBXL3 RPS7 AP1G1 PRKACB PAPSS1 RPS6KA3 RNF40 EMC9 STOML2 RBBP6 PPP1CB DDX3Y SURF1 CAMKK1 FEM1C C5orf34 KLF5 TM4SF1 SGO1 SANBR USP31
Column: mmc1.xls-Diff_Data_A5Cvs_A5S_UP-Annotation

Genes (723): PRDX3 LRP11 MED10 USP33 FBXO10 OAS3 STT3B EGLN1 MRPS33 HMGXB4 CCT4 ARHGDIB DDX50 MARVELD1 TTC19 PPP3CA SRGN RPS3A DYNLL1 RTN3 GRPEL2 NRCAM TMEM156 CTCF RSPO3 SGO2 NIPSNAP3A PLA2G1B NAMPT MRPL39 PIR PALS1 RPS6KA3 HYCC1 PPP1CC KRT32 EEF1A1 SRI EMC9 RTP5 WWTR1 FGF17 ATP5PO CAMKK1 MNX1 FERMT2 ATL2 SLAMF1 HCCS ZYG11B SMC5 SLC25A32 SPINK14 SANBR STC2 EIF1 ARL13B SRP19 RPS7 DCTN2 NXPH2 HM13 VPS26A CCR6 NEMF NME1 ACAA1 ZC3H15 TBC1D2B NPEPPS RPRD1A PPIL4 NEK2 PRDX4 FUS CTR9 MED7 B4GALT4 TTK CCNC OR56A4 WDR35 IMPA2 H2AZ2 GNA13 PTPN4 UGP2 SPCS2 ZDHHC6 CCDC50 LIMS1 HSD11B2 CLDN1 TEX36 GFPT1 TMED10 COMMD6 TBP GNB5 RNF40 GSTCD PHF6 ZNF146 CCAR1 LGR4 GRM4 SNRPF KCTD8 AKAP1 MRPS27 SOCS4 NET1 SETD6 RTN4RL1 ARMC1 MICU2 EPAS1 TOP2B BBS10 DNAJB11 SRPX SLC6A6 LSM5 CNBP CBX1 PMAIP1 EIF2S1 EPB41L2 ARHGAP26 ARV1 FBXO30 MELTF PPP3CC ZNF622 NUDT21 MED1 AP4S1 MAGI3 FGF2 NFATC2IP GKN2 CAMK2N1 ANXA2 SLC27A2 PRKAG2 SRPX2 F2RL1 SYPL1 TIPIN DPM1 SLC22A10 SLC25A36 MITF PMPCB BAZ2B SYNGR3 TRIAP1 BUB3 RBM15 EIF5 PRC1 RACGAP1 HADHB RAB40B DERL1 TMEM51 CD276 MATR3 QTRT2 EFR3A ANAPC7 RBMS1 GAB1 SUMO1 RMI2 PRKRA WDR89 TBCEL SUMO3 ALYREF ACTR2 SCO1 ATAD1 NOP16 QPCTL ZBTB5 NUP210 TMEM126B STAMBPL1 RC3H2 ZFP36L1 KMT5A SMIM30 NT5C3A PERP PRMT1 CLPX ADAM9 GOLGA6A WDR36 ITGB1 SUMO4 PAK2 FBXO45 MRTFB COX16 AMMECR1 SMG1 STAG2 KHDC1 KLHL7 MRPL32 HACD2 PARL POP1 FECH TRAM1 ITGA6 HSD17B7 IL18 MAP4K5 PPCS FEM1C CD46 HSPE1 MAP1LC3B TIMELESS TASOR SOS2 PSMC2 HPGD NUTF2 RAB23 ARPC5 MTARC2 NR3C1 MYOF TRIP12 FBXL3 IFNGR1 RAC1 GFM1 FAM3C FBL UBQLN1 BET1 HEXB LAMP2 BROX RBBP6 ABCD3 TYMS MGA MCTS1 ITGAV RYBP CSTF3 SIGLEC9 DENND5B UBE2E1 C1GALT1C1 AGAP3 FBXO42 DCP2 YTHDC1 SEH1L PCMT1 ANP32B BRMS1L HPF1 METAP2 PI4K2B CDK5RAP3 ZNF664 USP47 H3-3A SLC5A1 LYRM4 CEP350 TBX18 LRRFIP2 CRKL SETD7 LMAN2L RBM39 CYP24A1 NOLC1 SLC66A3 CNN3 SDCBP UBA2 UTP3 AHCYL1 ASCC1 COX14 MDH1 PRKCA MTFR1 RCN1 MRPS18C FAHD2B RAB21 ARPC2 PDCD5 CREG1 DR1 UCHL3 ODC1 CETN3 AGO2 PRLR MRO DSTN RPL14 PPP2CB IRS2 ACVR1 ADO SNRNP35 DSCC1 TMEM14A SMNDC1 SIRAL1 AP1S3 TM2D3 BCLAF1 CDK6 KRAS SLC9D1 PYURF SCD QDPR MAST4 FTH1 UPF3A TBCC HNRNPF NAE1 BCL10 TRIT1 RPUSD4 MINPP1 TM4SF1 ZNF45 LMAN1 MYLK HECTD2 VHLL PPIH LLPH NACC1 CCT2 GLRX3 C11orf58 RPL37 SNRNP27 COA1 EED NUP153 MAPK1IP1L C1D IDH2 DNAJC2 AHSA1 CCT6A SSB ATP8B1 WAC TFPI MTNAP1 SACM1L RTN4 HDDC2 AGPS ATAD2 FAM177A1 ARL2BP CHD9 SEMA3C WDFY1 S100A1 C9orf85 METTL21A CRLS1 GET1 DCBLD2 WDR82 ADSL IGF2R CNOT6L PSMD14 CPT1A ALCAM FABP5 KIF15 PPP1CB SLC4A1AP EAF1 PDCD10 KRTAP21-3 NSUN2 RGS6 ATG3 PRKX CCNI HIBCH SOS1 TRPV4 ZNF536 RETSAT PTPN11 ZC2HC1A LAPTM4B CCDC144A CUTC MED31 CCM2 LANCL1 OR2T1 PHOSPHO2 MORC4 MYG1 CHMP5 SEC62 TASP1 EXOSC2 TARS1 RNF183 UBA5 WIPI2 HSCB TMEM164 PNPT1 LGMN TSPAN3 RNF216 TXNDC17 SETD5 POMP PAPSS1 TEAD1 PHLDA1 IDH1 MEF2D MRPL21 RESF1 CCN2 RHNO1 USP6NL FAABTP SMC3 CCDC90B SLC17A4 HMGN1 PRKACB METTL17 GPN1 LRRC49 ELF3 TMEM14C ZNF768 RALGPS2 AKIRIN1 HINT1 AGGF1 EIF4A2 DDX3Y SYT2 CPEB2 PAIP1 TAF4B BCL2A1 PPA1 BMP2K RUNDC1 SRPRB NOP58 EPB41 UBL5 PRKCE TTPAL PSMD4 NOL7 SNAP29 SLFN12L RELCH DDX39A ZNF500 RPL21 SARAF PELO TM9SF2 PRP4K PLPBP PIK3C2A THAP1 CENPU CD109 TMTC3 TAF11 OR4C46 ULK2 MAD2L1 PALLD EIF4G2 RNF141 CCDC82 UQCC5 AP1G1 SLC2A5 COPS5 SDHAF3 ZNF429 SYNJ2 PRAME PAPOLA MCOLN1 RNF20 MTIF3 MMADHC WDR11 WDR73 QNG1 FBXO28 RHEB WDR55 UNC50 PSME2 COPS3 RAB5A DNMT1 HSPA13 CPNE3 MYH9 TRIM33 CHML C5orf34 FASTKD5 PRDX2 CCDC6 DMXL2 ATP8B2 CYP1A2 CCNA2 PFDN4 HIF1A PTGR1 CDYL DEAF1 USP22 RPS4Y1 CBX3 CAP2 EIF3M EML2 DYNLT3 DNAJB14 TULP4 MRFAP1 CYB5A KLC1 TMEM128 SLC7A2 STOML2 RPAP3 SVIL ZNF302 BORA SHLD2 BRK1 ADGRG6 TOMM70 LYPD6 PPHLN1 ZNF367 JTB HNRNPU NPC2 FNDC3A TMPO DDX18 LARP4 BIRC3 YTHDF2 PRELID3B DCAF4 MLPH TSPAN5 WDR75 EFCAB11 EIF3L PLA2R1 CCNH TCF12 AGPAT5 HPCAL1 SORL1 DDX3X MORF4L2 NIPA1 STK4 KLF5 GLRX CIC LYAR IDI1 TMEM254 NAA50 PPP4R3A RPL19 MAP3K21 SLC6A3 SLC12A2 VWCE UBE2C KIAA0753 FANCI SLC30A9 F2R PTGR3 NDUFB5 GLS PTP4A2 TACC2 ECT2 SERPINE1 ADD3 THAP5 RPL15 SEC23B PRKAR1A HP1BP3 PRPS2 ANLN ARID4B MBP PCBP2 MAP3K7 EREG ISCU ILF3 PTPN12 TMEM267 HBP1 SH3GLB1 DDX17 DUSP5 OSER1 ATP6AP2 GULP1 PJA1 MORF4L1 LRRTM1 RUNX1 THOC1 DYNC1LI2 TENT2 PPIG MRFAP1L1 ATG2A SKA2 PDXDC1 ASPH HPRT1 GABRB3 NFAT5 U2AF1 SFT2D1 NR5A2 ITGB6 PSPH OXR1 GPR39 CKS1B RAB10 ETNK1 METAP1 SMARCA2 MTX2 PARPBP COX7C POP7 NBN DDX60L EIF3J PFN2 OARD1 VDAC2 CRB1 CMC1 CAPZA1 CEP120 F11R MAK16 GPD2 SPAST PLS1 WNK1 ARF6 EBPL CCN1 HNRNPK FZD6 NDUFAF8 ROCK1 PPM1B RARB GABPB1 THAP4 MIGA1 FAIM MED13 VMA21 SMYD3 GNPAT AFF4 PSMC3IP BRD8 AKAP12 BAG2 CNOT8 ACTL6A SGO1
Column: mmc1.xls-Diff_Data_A5Cvs_A5S_UP-Unnamed_16

Genes (147): PRICKLE4 NUDT18 VEZT CHST12 MVP ALKBH5 NUS1 RPS6KA1 SHB CD99L2 RNPS1 PXN H1-10 ROGDI SPNS1 LRRC8E MED22 CUEDC2 MAP2K3 FAM120B PVR DNPH1 H3-3B TMEM205 REEP2 TBC1D8 STX5 PFKL C16orf95 TAGLN MEN1 LRRC41 DIO2 FAM89B MTA2 ACO2 ACLY SAE1 PI4K2A SFN HS1BP3 SNTA1 TSKU PREP CYGB NADK MAPKAPK3 WDR45 THSD1 CAMK1 CLSTN1 RPS20 ALDH3B1 SRF LSM2 MED28 GALNT12 BAX CCNDBP1 PURA SLC2A8 CXCL1 ACTN1 PLEC CASP7 MOGS GRINA ZDHHC2 TSC22D1 LCMT2 MT3 HLX TPRA1 COP1 HMGA1 H3C12 LPXN EIF2AK1 CCDC85B MLST8 STOML1 SCNM1 SULT2B1 GLTP ZNF746 NTS INPP5A TRIB3 SCARB1 DHRS11 SERPINB6 MELTF STK10 PACSIN2 RBM19 TMEM33 PNPLA6 COL18A1 COL4A2 PBX2 MCM3 PDLIM7 DCP1A UNC13B TADA2B USP5 ZNF740 SETD3 GALNT11 TRIM27 MLLT11 DDX49 SLC35C1 CPEB1 PARD6G ZNF341 SNX12 ETS1 NDUFB9 ANTXR1 ARHGEF1 SLC25A1 HMOX1 DOK1 SEPHS1 G6PC3 GMPPA CCDC97 C6orf89 LRRC14 PI4KB PRKD2 TOR1AIP1 TARBP2 DCBLD1 PPP1R18 ESAM ABHD12 GSN DRAM1 ACSF2 HGF COG8 ATP5F1D DUSP23 UBE3B PHGDH
Column: mmc1.xls-Diff_Data_A5Cvs_A5S_Down-Annotation

Genes (118): FAM120B CASP7 SAE1 SULT2B1 PRKD2 MT3 STOML1 COL4A2 HLX SFN MVP TSKU TAGLN PNPLA6 CXCL1 LRRC41 ATP5F1D FAM89B ETS1 SEPHS1 CCDC97 TTC4 UBE3B MTA2 THSD1 ZNF341 PHGDH SLC35C1 MAP2K3 H1-10 LRRC14 TARBP2 NDUFB9 CPEB1 GALNT11 G6PC3 ROGDI CUEDC2 DOK1 PREP HS1BP3 ANTXR1 TBC1D8 CYGB COP1 INPP5A COL18A1 ZNF746 EIF2AK1 ALKBH5 PVR HGF GSN PI4K2A LCMT2 PDLIM7 DCBLD1 MOGS H3C12 DNPH1 SCARB1 SLC2A8 HMGA1 DUSP23 PURA ABHD12 H3-3B TRIB3 SRF MAPKAPK3 PFKL DDX49 SNTA1 MEN1 SHB VEZT PACSIN2 ACO2 MELTF PARD6G ACSF2 DIO2 SERPINB6 LRRC8E ARHGEF1 C6orf89 TADA2B ZSWIM9 REEP2 MLLT11 NADK NUS1 MLST8 DRAM1 SETD3 STX5 NTS RPS6KA1 GALNT12 CCNDBP1 CHST12 ESAM TSC22D1 CCDC85B TPRA1 SNX12 BAX SPNS1 GMPPA RNPS1 CLSTN1 TMEM205 UNC13B MCM3 PXN GLTP HMOX1 PI4KB
Column: mmc1.xls-Diff_Data_A5Cvs_A5S_Down-Unnamed_16

Paper: PMC11930424
